Gene lists read by software from the paper's tables and supplementary files (Rummagene). Names were converted to human gene symbols, whatever the organism studied; row order is not kept.

Genes (11): MMP9, SOCS1, HGF, LUM, ACTA2, COL1A2, SERPINE1, COL1A1, COL4A1, MMP13, TIMP1
Column: molecules-27-00858.nxml--Gene_Symbol
Caption: in studies with a longer duration from 24-25 weeks of exposure to HFD [22,45] (**Table 5**)  Gene expression profiles of hepatic fibrogenesis in HFD and MCD diet-fed animal modelsACTA2(ASMA)COL1A124MCD17COL1A2COL4A1HGFLUMMMP-13MMP-9PAI-1SOCS1TIMP-1HFDTGF-β1

Paper: PMC8839835
